Paper: PMC9287885
Gene lists read by software from the paper's tables and supplementary files (Rummagene). Names were converted to human gene symbols, whatever the organism studied; row order is not kept.

Column: 12888_2022_Article_4126.nxml--Participants_code
Caption: A total of **2**  Participants’ basic informationC1C2C3C4C5C6C7C8C9C10C11C12C13C14C15C16C17C18C19C20
Genes (11): BBS9, C12orf57, C2, C3, C4A, C5, C6, C7, C9, PLAC8, SUPT20H
